Source: Rummagene, which extracts columns of genes from supplementary tables. Genes are given as human symbols even where the study used another organism, and not in the table's order.

Genes (37): ATAD3A, HSPE1-MOB4, DDB1, MUSTN1, ACTN4, LEMD2, HRG, CIRBP, HSDL2, ARF1, MYL2, ABCE1, COL6A1, MYH7, ARID1A, ATP2A2, ACTL6A, NCBP3, FECH, BCAP29, CAPN1, IGFN1, HSPA6, APOBEC2, MYL1, MYH13, MTX2, MYH2, MORC2, DHRS7, ALDH3A2, MYH4, H2AC6, MYH3, MAPT, GPBP1, LARP1
Column: db210855.nxml--Gene_name
Caption: either by Student t test (bar graph with mean ± SEM) or exclusive identification (**Table**)  List of 76 significant TBC1D4 interactors in human skeletal muscleMYL6BMYLPFNDUFA1PFDN4PHTF2PNKDPRRC2APSMC6RANBP2RPN1RTN2SAMHD1SEC23IPSECTM1SFXN1SFXN4SGCDSLC2A1SMARCA2SMARCB1SMARCC2SMARCD3SNX9STRIP2TAX1BP1TBC1D1TIPARPTXLNBUGP2UNC45BUSP5VCPWDR44YTHDF3YWHAEYWHAGZCCHC11ZNF638

Genes (38): SMARCD3, SECTM1, SFXN4, TBC1D1, PRRC2A, TIPARP, SFXN1, SMARCC2, RTN2, MYL11, RANBP2, WDR44, TAX1BP1, YWHAE, PHTF2, UGP2, RPN1, YTHDF3, PSMC6, SLC2A1, VCP, USP5, NDUFA1, TXLNB, SGCD, MYL6B, SNX9, PNKD, ZNF638, YWHAG, SMARCB1, SEC23IP, STRIP2, PFDN4, TUT4, SAMHD1, UNC45B, SMARCA2
Column: db210855.nxml--Gene_name_1

Paper: PMC9074744
